Paper: PMC9307320 (part 7 of 25)
Source: Rummagene, which extracts columns of genes from supplementary tables. Genes are given as human symbols even where the study used another organism, and not in the table's order.

Column: si_table_6_ddac043.xlsx-macrophage-res-ensembl_id
Caption: (n = 10) and neovascular AMD (n = 2) donors across all cell populations (**Supplementary Material, Table S6**)  Click here for additional data file
Genes (1695): A2M, ABCA1, ABHD17A, ABRACL, ACADM, ACADVL, ACP5, ACSL1, ACTB, ACTG1, ACTN4, ACTR2, ACTR3, ADAM10, ADAM9, ADAP2, ADH5, ADI1, ADIPOR1, ADIRF, ADM, AGFG1, AHNAK, AHSA1, AIDA, AIF1, AKAP13, AKAP9, AKR1A1, AKR1B1, ALDH1A1, ALDH2, ALKBH7, ALOX5AP, AMD1, AMFR, ANAPC11, ANAPC16, ANKRD12, ANP32A, ANP32B, ANP32E, ANXA1, ANXA11, ANXA2, ANXA5, ANXA7, AOAH, AP1B1, AP1S2, AP2A2, AP2M1, AP2S1, AP3B1, APEX1, APH1A, APLP2, APMAP, APOC1, APOE, APOL6, APOLD1, APP, APRT, AREG, ARF1, ARF3, ARF4, ARF6, ARHGAP18, ARHGAP29, ARHGAP5, ARHGDIA, ARHGDIB, ARL2, ARL4C, ARL6IP1, ARL6IP4, ARL6IP5, ARL8A, ARL8B, ARLN, ARMCX3, ARMCX6, ARPC1B, ARPC2, ARPC3, ARPC4, ARPC5, ARPP19, ARRB2, ARRDC3, ARRDC4, ASAH1, ASPH, ASPM, ATE1, ATF3, ATF4, ATG3, ATOX1, ATP1A1, ATP1B1, ATP1B3, ATP2A2, ATP2B1, ATP5F1A, ATP5F1B, ATP5F1C, ATP5F1D, ATP5F1E, ATP5IF1, ATP5MC1, ATP5MC2, ATP5MC3, ATP5ME, ATP5MF, ATP5MG, ATP5MJ, ATP5MK, ATP5PB, ATP5PD, ATP5PF, ATP5PO, ATP6AP1, ATP6AP2, ATP6V0B, ATP6V0D1, ATP6V0E1, ATP6V1E1, ATP6V1F, ATP6V1G1, ATRAID, ATRX, AURKAIP1, B2M, BABAM2, BAG3, BANF1, BASP1, BAX, BAZ1A, BBLN, BCAP31, BCAT1, BCL2A1, BEX3, BEX4, BHLHE40, BIRC3, BIRC5, BLOC1S1, BLOC1S6, BLVRA, BLVRB, BMP2K, BMPR2, BNIP3L, BPTF, BRD2, BRI3, BRK1, BSG, BST2, BTF3, BTF3L4, BTG1, BTG2, BUD31, BZW1, C11orf58, C12orf57, C19orf53, C1D, C1QA, C1QB, C1QBP, C1QC, C1orf162, C1orf54, C2, C3AR1, C5AR1, C6orf62, CAB39, CACYBP, CALM1, CALM2, CALM3, CALR, CALU, CAMTA1, CANX, CAP1, CAPNS1, CAPZA1, CAPZA2, CAPZB, CARD16, CARHSP1, CASP1, CASP4, CAST, CAT, CAVIN1, CAVIN2, CAVIN3, CBR1, CBX1, CBX3, CBX5, CCDC152, CCDC50, CCDC88A, CCL2, CCL20, CCL3, CCL3L3, CCL4, CCL4L2, CCN1, CCNB2, CCNI, CCNL1, CCT2, CCT3, CCT4, CCT5, CCT6A, CCT7, CCT8, CD14, CD163, CD164, CD209, CD2AP, CD302, CD36, CD37, CD4, CD44, CD46, CD53, CD55, CD59, CD63, CD68, CD74, CD81, CD83, CD84, CD86, CD9, CD93, CD99, CDC37, CDC42, CDC50A, CDC73, CDK1, CDK2AP2, CDKN1A, CDKN1C, CDKN2D, CDKN3, CDV3, CEBPB, CEBPD, CELF2, CENPF, CENPX, CERS2, CFAP97, CFD, CFDP1, CFL1, CFLAR, CHCHD10, CHCHD2, CHCHD7, CHMP2A, CHMP3, CHMP4B, CHMP5, CHP1, CIAO2A, CIAO2B, CIB1, CIRBP, CISD2, CISD3, CITED2, CKLF, CKS1B, CKS2, CLDN5, CLEC14A, CLEC2B, CLIC1, CLIC4, CLTA, CLTB, CLTC, CLU, CMPK1, CMTM3, CMTM6, CNBP, CNDP2, CNIH4, CNPY3, CNTLN, COLEC12, COMMD4, COMMD6, COMT, COPE, COPS6, COPS9, COPZ1, CORO1A, COTL1, COX17, COX4I1, COX5A, COX5B, COX6A1, COX6B1, COX6C, COX7A2, COX7A2L, COX7B, COX7C, COX8A, COXFA4, CPEB4, CPM, CPQ, CPVL, CREG1, CREM, CRIP2, CRK, CRTAP, CRYL1, CSDE1, CSE1L, CSF1R, CSF2RA, CSNK2B, CST3, CSTB, CTBS, CTDNEP1, CTNNA1, CTNNB1, CTSA, CTSB, CTSC, CTSD, CTSH, CTSL, CTSS, CTSZ, CUTA, CWC15, CXCL12, CXCL16, CXCL2, CXCL3, CXCL8, CXCR4, CYB5R3, CYBA, CYBB, CYCS, CYFIP1, CYRIB, CYYR1, DAB2, DAD1, DAZAP2, DBI, DBNL, DCTN2, DCTN3, DDAH2, DDIT3, DDIT4, DDOST, DDT, DDX17, DDX18, DDX21, DDX24, DDX3X, DDX46, DDX5, DDX54, DDX60, DEK, DHRS7, DHX36, DIPK2A, DNAJA1, DNAJA4, DNAJB1, DNAJB11, DNAJB4, DNAJB6, DNAJC1, DNAJC15, DNAJC3, DNAJC8, DNPH1, DOCK2, DPP7, DPYSL2, DRAM1, DRAM2, DRAP1, DST, DSTN, DUSP1, DUSP2, DUSP5, DUT, DYNC1H1, DYNC1I2, DYNLL1, DYNLRB1, DYNLT1, ECH1, ECHS1, ECI1, ECSCR, EDF1, EEF1A1, EEF1B2, EEF1D, EEF2, EFHD2, EGFL7, EGR1, EID1, EIF1, EIF1AX, EIF1B, EIF2S2, EIF3A, EIF3D, EIF3E, EIF3F, EIF3G, EIF3H, EIF3I, EIF3J, EIF3K, EIF3L, EIF3M, EIF4A2, EIF4A3, EIF4B, EIF4E, EIF4G2, EIF5, EIF5A, EIF5B, ELF1, ELOB, ELOC, ELOVL1, EMB, EMD, EMP2, EMP3, ENG, ENO1, ENSA, ENY2, EPAS1, EPB41L3, EPC1, EPS15, EPSTI1, ERCC1, ERH, ERP29, ERP44, ESD, ETF1, ETFB, ETNK1, ETS2, ETV5, EVI2B, EXOC5, EZR, F13A1, FABP5, FAM107B, FAM50A, FAU, FCER1G, FCGBP, FCGR1A, FCGR2A, FCGR2B, FCGR3A, FCGRT, FCHO2, FCHSD2, FDPS, FERMT3, FEZ2, FGFR1OP2, FGL2, FIS1, FKBP1A, FKBP2, FKBP4, FKBP5, FKBP8, FLOT1, FN1, FOLR2, FOS, FOSB, FOSL2, FOXO3, FPR1, FRMD4B, FTH1, FTL, FUCA1, FUCA2, FUNDC2, FUS, FXR1, FXYD5, FYB1, FYTTD1, G0S2, G3BP1, GABARAPL2, GADD45A, GADD45B, GADD45G, GADD45GIP1, GAPDH, GAS6, GASK1B, GBP1, GBP5, GCA, GDI2, GHITM, GIMAP1, GIMAP4, GIMAP7, GLIPR1, GLRX, GLUL, GMFG, GNAI2, GNAI3, GNAS, GNB1, GNB2, GNG11, GNG2, GNG5, GNPDA1, GNPTAB, GNS, GOLGA4, GOLGB1, GOLIM4, GPR183, GPR34, GPSM3, GPX3, GPX4, GRB2, GRINA, GRN, GSN, GSTK1, GSTO1, GSTP1, GTF2A2, GTF2I, GTF3A, GTF3C6, GUK1, GYPC, H1-10, H2AJ, H2AZ1, H2AZ2, H3-3A, H3-3B, H4C3, HACD3, HADHA, HADHB, HAUS6, HBA1, HBA2, HBB, HBEGF, HCK, HCLS1, HCST, HDGF, HDLBP, HEBP1, HEBP2, HERPUD1, HES1, HEXA, HEXB, HIF1A, HIGD2A, HINT1, HIPK3, HLA-A, HLA-B, HLA-C, HLA-DMA, HLA-DMB, HLA-DPA1, HLA-DPB1, HLA-DQA1, HLA-DQB1, HLA-DRA, HLA-DRB1, HLA-DRB5, HLA-E, HLA-F, HM13, HMGB1, HMGB2, HMGN1, HMGN2, HMGN3, HMMR, HMOX1, HNMT, HNRNPA0, HNRNPA1, HNRNPA2B1, HNRNPA3, HNRNPAB, HNRNPC, HNRNPD, HNRNPDL, HNRNPF, HNRNPH1, HNRNPH3, HNRNPK, HNRNPM, HNRNPR, HNRNPU, HOMER3, HOOK3, HP1BP3, HSBP1, HSD17B11, HSD17B4, HSP90AA1, HSP90AB1, HSP90B1, HSPA1A, HSPA1B, HSPA5, HSPA6, HSPA8, HSPA9, HSPB1, HSPD1, HSPE1, HSPH1, HYAL2, ICAM1, ID1, ID2, ID3, IDH1, IDI1, IER2, IER3, IER3IP1, IER5, IFI16, IFI27, IFI27L2, IFI6, IFITM2, IFITM3, IFNAR1, IFNGR1, IFNGR2, IGF1, IGFBP4, IGFBP5, IGFBP7, IGSF6, IK, IKBIP, IL13RA1, IL1B, IL2RA, IL32, ILF2, INSIG1, IQGAP1, IQGAP2, IRF1, IRF2BP2, ISCU, ISG15, ISOC2, ITGB1, ITGB2, ITM2B, ITPR2, IVNS1ABP, JAK1, JAM2, JPT1, JTB, JUN, JUNB, JUND, KCTD12, KDELR1, KDELR2, KDM6B, KHDRBS1, KIF5B, KLF10, KLF2, KLF3, KLF4, KLF6, KPNA2, KRT10, KRTCAP2, KTN1, LACTB, LAGE3, LAIR1, LAMP1, LAMP2, LAMTOR1, LAMTOR2, LAMTOR4, LAMTOR5, LAP3, LAPTM4A, LAPTM5, LARP7, LASP1, LCP1, LDHA, LDHB, LEPROT, LGALS1, LGALS3, LGALS9, LGMN, LIPA, LITAF, LMAN1, LMAN2, LMNA, LMO2, LPAR6, LPCAT2, LRMDA, LRP1, LRPAP1, LRRFIP1, LSM10, LSM14A, LSM3, LSM4, LSM7, LST1, LTAP1, LTC4S, LUC7L2, LY6E, LY86, LY96, LYN, LYPLA1, LYVE1, LYZ, M6PR, MACF1, MACROH2A1, MAF, MAFB, MAFF, MAGT1, MAN1A1, MANF, MAP1LC3B, MAP3K8, MAP4, MAP4K4, MAPRE1, MARCKS, MBD2, MBNL1, MCL1, MCOLN1, MDH1, MDH2, ME2, MED4, MEF2C, METAP2, METRNL, METTL8, METTL9, MFSD1, MGAT1, MGAT4A, MGP, MGST2, MGST3, MICOS10, MICOS13, MIDN, MIF, MKI67, MKRN1, MLEC, MMP24OS, MNDA, MOB1A, MORF4L1, MORF4L2, MPC2, MPEG1, MPHOSPH6, MPHOSPH8, MPP1, MRC1, MRFAP1, MRPL14, MRPL18, MRPL20, MRPL33, MRPL41, MRPL51, MRPL52, MRPL57, MRPL9, MRPS10, MRPS21, MRPS26, MS4A4A, MS4A6A, MS4A7, MSN, MSR1, MSRB2, MT1X, MT2A, MTCH1, MTDH, MTPN, MTSS1, MTUS1, MVB12A, MYCBP2, MYDGF, MYH9, MYL12A, MYL12B, MYL6, MYO9B, MZT2B, NAA38, NAAA, NACA, NAGK, NAIP, NAMPT, NANS, NAP1L1, NARS1, NASP, NBDY, NBR1, NCF2, NCF4, NCKAP1L, NCOA4, NDFIP1, NDUFA1, NDUFA11, NDUFA12, NDUFA13, NDUFA2, NDUFA3, NDUFA5, NDUFA6, NDUFAB1, NDUFAF3, NDUFB1, NDUFB10, NDUFB11, NDUFB2, NDUFB3, NDUFB4, NDUFB5, NDUFB6, NDUFB7, NDUFB8, NDUFB9, NDUFC1, NDUFC2, NDUFS5, NDUFS6, NDUFS7, NDUFS8, NECAP2, NEDD8, NEDD9, NELFE, NENF, NFE2L2, NFIC, NFKBIA, NFKBIZ, NHERF2, NHP2, NICOL1, NINJ1, NIPSNAP2, NIPSNAP3A, NME3, NOL7, NONO, NOP10, NOP53, NOP56, NPC2, NPL, NPM1, NR3C1, NR4A1, NR4A2, NRP1, NSA2, NTAN1, NUCB1, NUCB2, NUCKS1, NUCLEOLIN, NUDC, NUDT3, NUFIP2, NUP214, NUSAP1, OAZ1, OAZ2, OCIAD1, OFD1, OGFRL1, OS9, OSBPL1A, OSBPL8, OST4, OSTC, OSTF1, OTUD1, P4HA1, P4HB, PA2G4, PABPC1, PABPC4, PAIP2, PAK1, PAK2, PAPOLA, PARK7, PARP1, PARP14, PCBD1, PCBP1, PCBP2, PCM1, PCMTD1, PCNA, PCNP, PDAP1, PDCD4, PDCD6, PDIA3, PDIA4, PDIA6, PDK4, PDLIM1, PDXK, PEA15, PEBP1, PECAM1, PEPD, PET100, PFDN1, PFDN2, PFDN5, PFN1, PGAM1, PGK1, PGLS, PGM2L1, PHACTR2, PHB1, PHF20, PHF3, PHPT1, PICALM, PILRA, PIM3, PJA2, PKM, PLAUR, PLCG2, PLD3, PLEK, PLEKHB2, PLEKHO1, PLEKHO2, PLIN2, PLP2, PLSCR1, PLTP, PLXND1, PML, PMP22, PNP, PNRC1, PNRC2, POLR2E, POLR2J, POLR2K, POLR2L, POMP, PPDPF, PPIA, PPIB, PPIF, PPIG, PPP1CA, PPP1CB, PPP1R10, PPP1R12A, PPP1R14B, PPP1R15A, PPP1R18, PPP1R2, PPP1R7, PPP2R2A, PPP2R5C, PPP4C, PPT1, PRDM2, PRDX1, PRDX2, PRDX3, PRDX5, PRDX6, PRELID1, PRKAR1A, PRMT2, PRNP, PRPF38B, PRPF40A, PRR13, PRRC2C, PRXL2A, PSAP, PSMA1, PSMA2, PSMA3, PSMA4, PSMA5, PSMA7, PSMB1, PSMB2, PSMB3, PSMB4, PSMB6, PSMB7, PSMB8, PSMB9, PSMC1, PSMC4, PSMC5, PSMD4, PSMD7, PSMD8, PSME1, PSME2, PTBP3, PTEN, PTGES3, PTMA, PTMS, PTP4A2, PTPN11, PTPN12, PTPN2, PTPN6, PTPRC, PTPRE, PTTG1, PTTG1IP, PUM1, PYCARD, PYGL, QKI, QPRT, RAB10, RAB11A, RAB13, RAB14, RAB1A, RAB20, RAB21, RAB2A, RAB31, RAB32, RAB5C, RAB5IF, RAB7A, RAB8A, RAB8B, RABAC1, RAC1, RACK1, RAD21, RAD23A, RALB, RALBP1, RAMP3, RAN, RANBP1, RAP1A, RAP1B, RAP2B, RASSF4, RB1, RB1CC1, RBBP7, RBIS, RBM17, RBM25, RBM3, RBM39, RBM8A, RBMS1, RBP7, RBPJ, RBX1, RCSD1, RECQL, REEP5, REL, RER1, RETREG2, REV3L, REX1BD, RGL1, RGS1, RGS10, RGS19, RGS2, RHEB, RHOA, RHOB, RHOC, RHOG, RHOQ, RILPL2, RIN3, RNASE1, RNASE6, RNASET2, RND3, RNF13, RNF130, RNF144B, RNF149, RNF181, RNF7, RNH1, ROCK1, ROMO1, RPA3, RPL10, RPL10A, RPL11, RPL12, RPL13, RPL13A, RPL14, RPL15, RPL17, RPL18, RPL18A, RPL19, RPL21, RPL22, RPL22L1, RPL23, RPL23A, RPL24, RPL26, RPL27, RPL27A, RPL28, RPL29, RPL3, RPL30, RPL31, RPL32, RPL34, RPL35, RPL35A, RPL36, RPL36A, RPL36AL, RPL37, RPL37A, RPL38, RPL39, RPL4, RPL41, RPL5, RPL6, RPL7, RPL7A, RPL7L1, RPL8, RPL9, RPLP0, RPLP1, RPLP2, RPN1, RPN2, RPS10, RPS11, RPS12, RPS13, RPS14, RPS15, RPS15A, RPS16, RPS17, RPS18, RPS19, RPS19BP1, RPS2, RPS20, RPS21, RPS23, RPS24, RPS25, RPS26, RPS27, RPS27A, RPS27L, RPS28, RPS29, RPS3, RPS3A, RPS4X, RPS4Y1, RPS5, RPS6, RPS7, RPS8, RPS9, RPSA, RRAS, RSL1D1, RSL24D1, RSRC2, RSRP1, RTF2, RTN3, RTN4, RTRAF, RUNX1, RWDD1, S100A10, S100A11, S100A13, S100A4, S100A6, S100A8, S100A9, SAMHD1, SAMSN1, SAP18, SAP30, SARAF, SAT1, SAT2, SBDS, SCAF11, SCAMP2, SCARB2, SCN1B, SCP2, SDCBP, SDF2L1, SDHB, SDHC, SDHD, SEC11A, SEC11C, SEC14L1, SEC22B, SEC61B, SEC61G, SEC62, SELENOF, SELENOH, SELENOK, SELENOP, SELENOS, SELENOT, SELENOW, SEM1, SEPTIN2, SEPTIN7, SERBP1, SERF2, SERINC1, SERP1, SERPINA1, SERPINB1, SERPINB6, SERPING1, SERTAD1, SESN1, SET, SF3B1, SF3B2, SF3B5, SF3B6, SFPQ, SFT2D1, SH3BGRL, SH3BGRL3, SH3BP5, SH3GLB1, SH3KBP1, SHISA5, SHKBP1, SHTN1, SIVA1, SKAP2, SKP1, SLA, SLC15A3, SLC1A3, SLC25A3, SLC25A5, SLC25A6, SLC38A2, SLC39A1, SLC3A2, SLC40A1, SLCO2B1, SLIRP, SLU7, SMAP2, SMARCA5, SMC3, SMC4, SMDT1, SMIM26, SMIM3, SMIM7, SMS, SNAP23, SNF8, SNRNP27, SNRNP70, SNRPB, SNRPB2, SNRPC, SNRPD1, SNRPD2, SNRPD3, SNRPE, SNRPF, SNRPG, SNU13, SNX17, SNX18, SNX2, SNX3, SNX5, SNX6, SNX9, SOCS3, SOD1, SON, SP100, SPAG9, SPARC, SPARCL1, SPATS2L, SPCS1, SPCS2, SPCS3, SPEN, SPI1, SPTBN1, SQSTM1, SRGN, SRI, SRP14, SRP72, SRP9, SRRM1, SRRM2, SRSF11, SRSF2, SRSF3, SRSF5, SRSF7, SRSF9, SSB, SSBP1, SSBP4, SSR1, SSR2, SSR3, SSR4, SSU72, ST13, ST3GAL1, ST6GAL1, STAB1, STAM, STAT1, STAT3, STAU1, STIP1, STMN1, STOM, STUB1, STX7, SUB1, SUMO1, SUMO2, SUMO3, SYAP1, SYK, SYNE2, SYNGR2, TACC1, TAF15, TAGLN2, TALDO1, TAMALIN, TANK, TAOK1, TAOK3, TAPBP, TAX1BP1, TBC1D9, TBCA, TBCB, TBL1XR1, TBXAS1, TCEA1, TCEAL4, TCEAL9, TCF25, TCF4, TCN2, TCP1, TECR, TFEC, TGFB1, TGFBI, TGFBR2, TGM2, TGOLN2, THBS1, THEMIS2, THRAP3, TIMM13, TIMM8B, TIMP1, TIMP2, TIMP3, TKT, TLE5, TLN1, TLR4, TM4SF1, TM9SF3, TMA7, TMBIM1, TMBIM4, TMBIM6, TMCO1, TMED10, TMED2, TMED5, TMED9, TMEM123, TMEM147, TMEM14B, TMEM14C, TMEM167A, TMEM176A, TMEM176B, TMEM219, TMEM230, TMEM256, TMEM258, TMEM50A, TMEM59, TMEM70, TMEM9, TMOD3, TMPO, TMSB10, TMSB4X, TNF, TNFAIP2, TNFAIP3, TNFAIP8, TNFRSF1A, TNFRSF1B, TNFSF10, TNFSF12, TNS3, TOB1, TOMM20, TOMM7, TOP1, TOP2A, TOP2B, TPI1, TPM3, TPM4, TPP1, TPR, TPRKB, TPT1, TPX2, TRA2B, TRAM1, TRAPPC1, TRIM56, TRIP12, TRIR, TRMT1, TRMT112, TSC22D1, TSC22D3, TSEN34, TSPAN4, TSPO, TTC3, TUBA1A, TUBA1B, TUBA1C, TUBB, TUBB4B, TUBB6, TUFM, TULP4, TXN, TXN2, TXNDC12, TXNDC17, TXNIP, TXNL4A, TXNRD1, TYMP, TYMS, TYROBP, UBA52, UBALD2, UBB, UBC, UBE2B, UBE2C, UBE2D2, UBE2D3, UBE2I, UBE2L3, UBE2L6, UBE2M, UBE2R2, UBE2S, UBE2T, UBL5, UBXN1, UBXN4, UCP2, UFC1, UFM1, UGP2, UHMK1, UNC93B1, UQCC2, UQCR10, UQCR11, UQCRB, UQCRC2, UQCRFS1, UQCRH, UQCRQ, USF2, USP8, UXT, VAMP3, VAMP5, VAMP8, VAPA, VASP, VCP, VDAC1, VDAC2, VEGFB, VIM, VKORC1, VMO1, VMP1, VPS13C, VPS28, VPS29, VPS35, VSIG4, VSIR, VTA1, VTI1B, VWF, WAC, WAS, WASF2, WDR1, WDR26, WDR45B, WDR83OS, WIPF1, WLS, WSB1, WWP1, XBP1, XPO1, XRCC5, XRCC6, YBX1, YBX3, YPEL5, YWHAB, YWHAE, YWHAH, YWHAQ, YWHAZ, YY1, ZBTB38, ZC3H15, ZCRB1, ZEB2, ZFAND2A, ZFAND5, ZFAND6, ZFHX3, ZFP36, ZFP36L1, ZFP36L2, ZFR, ZNF706, ZNHIT1, ZYX

Column: si_table_6_ddac043.xlsx-melanocyte-gene
Caption: (n = 10) and neovascular AMD (n = 2) donors across all cell populations (**Supplementary Material, Table S6**)  Click here for additional data file
Genes (1679): AAMDC, ABCA1, ABCB5, ABHD5, ABL2, ABLIM1, ABR, ACADVL, ACP5, ACSL3, ACTB, ACTG1, ACTN4, ACTR2, ACTR3, ADAM10, ADAMTS1, ADD1, ADD3, ADH5, ADIPOR2, AEBP1, AFF3, AFF4, AFG3L2, AGO3, AGPAT2, AHCYL1, AHI1, AHNAK, AIDA, AIF1L, AKAP12, AKAP13, AKAP9, AKIRIN1, ALKBH7, AMD1, AMZ2, ANAPC11, ANAPC16, ANKIB1, ANKRD11, ANKRD12, ANKRD28, ANKRD36, ANP32A, ANP32B, ANP32E, ANXA11, ANXA2, ANXA5, AP1S2, AP2B1, AP2M1, AP5B1, APH1A, APLP2, APOD, APOE, APP, APPBP2, APPL1, ARF1, ARF4, ARF6, ARGLU1, ARHGAP5, ARHGDIA, ARID1B, ARID4B, ARID5A, ARID5B, ARIH1, ARIH2, ARL2, ARL3, ARL6IP1, ARL6IP4, ARL8B, ARLN, ARMCX3, ARPC1A, ARPC1B, ARPC2, ARPC3, ARPP19, ARRDC3, ASAH1, ASH1L, ASPH, ASXL1, ATF3, ATF4, ATN1, ATOX1, ATP1A1, ATP1B3, ATP2A2, ATP2B4, ATP5F1A, ATP5F1B, ATP5F1C, ATP5F1D, ATP5F1E, ATP5IF1, ATP5MC1, ATP5MC2, ATP5MC3, ATP5ME, ATP5MF, ATP5MG, ATP5MJ, ATP5MK, ATP5PB, ATP5PD, ATP5PF, ATP5PO, ATP6AP2, ATP6V0A1, ATP6V0B, ATP6V0E1, ATP6V1B2, ATP6V1C1, ATP6V1E1, ATP6V1F, ATP6V1G1, ATRAID, ATRX, AURKAIP1, AZI2, B2M, BACE2, BAG1, BAG3, BAIAP2, BAMBI, BBX, BCAN, BCAP31, BCAS2, BCL2, BCL2L2, BCL3, BCL6, BCLAF1, BDH2, BDP1, BEX2, BEX3, BEX4, BHLHE40, BHLHE41, BIRC7, BLOC1S1, BLOC1S6, BLTP1, BLVRB, BNC2, BNIP2, BOC, BOD1L1, BORCS7, BPTF, BRD2, BRD4, BRI3, BRIX1, BRK1, BSG, BTF3, BTG1, BTG2, BTG3, BUD31, BZW1, C11orf58, C11orf96, C12orf57, C19orf12, C19orf53, C1orf122, C5orf24, C6orf62, CABLES1, CACYBP, CALCOCO1, CALD1, CALM1, CALM2, CALM3, CALR, CALU, CAMLG, CAMTA1, CANX, CAPZA2, CAPZB, CAST, CAV1, CAV2, CAVIN1, CBX3, CBX4, CBX5, CCDC124, CCDC50, CCDC59, CCDC71L, CCDC88A, CCN2, CCND1, CCNG1, CCNI, CCNL1, CCT3, CCT4, CCT6A, CCT7, CCT8, CD164, CD44, CD47, CD48, CD55, CD59, CD63, CD81, CD82, CD9, CD99, CDC37, CDC42, CDC42EP3, CDC5L, CDH1, CDH19, CDK2, CDKN1A, CDKN1C, CDV3, CEBPB, CEBPD, CEBPZ, CEBPZOS, CEMIP2, CEP57, CERT1, CFAP97, CFDP1, CFL1, CGGBP1, CHCHD1, CHCHD10, CHCHD2, CHCHD6, CHCHD7, CHD1, CHD2, CHD3, CHD4, CHD9, CHMP2A, CHMP2B, CHMP3, CHORDC1, CHPT1, CHURC1, CIAO2B, CIRBP, CIRSR, CITED1, CLCN7, CLDND1, CLIC1, CLIC4, CLIP1, CLK1, CLSTN1, CLTA, CLTB, CLTC, CLU, CNBP, CNN3, CNOT1, CNPPD1, CNPY2, COMMD2, COMMD6, COMT, COPE, COPRS, COPS6, COPS9, COX14, COX17, COX20, COX4I1, COX5B, COX6A1, COX6B1, COX6C, COX7A2, COX7A2L, COX7B, COX7C, COX8A, COXFA4, CPEB2, CPEB4, CPED1, CPNE3, CPQ, CREBRF, CREM, CRTAC1, CRTAP, CRYAB, CRYL1, CSDE1, CSNK1A1, CSNK1E, CSNK2A1, CSNK2B, CSRNP1, CSRP1, CST3, CSTB, CTNNA1, CTNNB1, CTSB, CTSD, CTSF, CTSK, CTSL, CTSZ, CUL3, CUTA, CWC15, CWF19L2, CYBA, CYCS, CYGB, CYP20A1, CYP27A1, CYSTM1, DAD1, DAZAP2, DBI, DCT, DCTN3, DDIT3, DDIT4, DDT, DDX1, DDX17, DDX18, DDX21, DDX24, DDX3X, DDX3Y, DDX46, DDX5, DDX6, DEGS1, DEK, DEPP1, DHRS7, DHX36, DIPK1B, DIPK2A, DLC1, DMD, DMKN, DNAJA1, DNAJA4, DNAJB1, DNAJB11, DNAJB4, DNAJB6, DNAJB9, DNAJC15, DNAJC21, DNAJC3, DNAJC8, DNTTIP2, DOCK7, DPP7, DST, DSTN, DSTYK, DUSP1, DUT, DVL3, DYNC1H1, DYNC1I2, DYNC1LI2, DYNLL1, DYNLL2, DYNLRB1, ECH1, EDF1, EDNRB, EEA1, EEF1A1, EEF1B2, EEF1D, EEF2, EFCAB14, EFHD1, EFNA1, EGR1, EID1, EIF1, EIF1AX, EIF1B, EIF2S2, EIF2S3, EIF3A, EIF3D, EIF3E, EIF3F, EIF3G, EIF3H, EIF3I, EIF3J, EIF3K, EIF3L, EIF3M, EIF4A2, EIF4A3, EIF4B, EIF4G2, EIF4H, EIF5, EIF5B, ELOB, ELOC, EMC2, EMC6, EMD, EMP1, EMP3, ENO1, ENPP2, ENY2, EPAS1, EPC1, EPHX1, EPS15, EPS8, EPS8L2, ERBIN, ERC1, ERF, ERH, ERP29, ESD, ESF1, ETF1, ETFB, ETNK1, ETS1, ETS2, EVA1B, EWSR1, FAHD2B, FAM133B, FAM162A, FAM177A1, FAM204A, FAM43A, FAM53B, FAM53C, FAM89B, FARP1, FAU, FBXO11, FBXO32, FBXO7, FCGRT, FDFT1, FEM1B, FERMT2, FGFR1OP2, FIS1, FKBP2, FKBP5, FKBP8, FLNA, FLOT1, FLYWCH1, FMN1, FMNL2, FNBP1, FNIP1, FNIP2, FOS, FOSB, FOSL2, FOXN3, FOXO3, FRA10AC1, FSTL1, FSTL3, FTH1, FTL, FUBP1, FUS, FXR1, FYN, GABARAPL1, GABARAPL2, GADD45A, GADD45B, GAPDH, GAPDHS, GCC2, GDF15, GDI2, GET3, GGNBP2, GHITM, GIGYF1, GLG1, GLMP, GLRX5, GLS, GLUL, GMPR, GNAI2, GNAQ, GNAS, GNB1, GNB2, GNG11, GNG12, GNG5, GNL3, GNPTAB, GNS, GOLGA4, GOLGB1, GPBP1, GPM6B, GPNMB, GPR137B, GPR143, GPRC5A, GPRC5B, GPRIN3, GPX3, GPX4, GRN, GSN, GSTA4, GSTM3, GSTO1, GSTP1, GTF2A2, GTF2B, GTF2F2, GTF2H1, GTF2H5, GTF2I, GUK1, GYPC, H1-0, H1-10, H1-2, H2AC25, H2AC6, H2AJ, H2AX, H2AZ1, H2AZ2, H3-3A, H3-3B, H4C3, HACD1, HACL2, HADHB, HBP1, HDAC2, HDDC2, HDLBP, HEBP1, HECTD1, HERPUD1, HES1, HES4, HEXB, HEXIM1, HHATL, HIGD2A, HINT1, HIPK2, HLA-A, HLA-B, HLA-C, HLA-E, HMGA1, HMGB1, HMGN1, HMGN2, HMGN3, HNRNPA0, HNRNPA1, HNRNPA2B1, HNRNPA3, HNRNPAB, HNRNPC, HNRNPD, HNRNPDL, HNRNPF, HNRNPH1, HNRNPH2, HNRNPH3, HNRNPK, HNRNPM, HNRNPR, HNRNPU, HP1BP3, HPDL, HPGD, HPS5, HSBP1, HSD17B12, HSD17B14, HSP90AA1, HSP90AB1, HSP90B1, HSPA12A, HSPA1A, HSPA1B, HSPA2, HSPA5, HSPA6, HSPA8, HSPA9, HSPB1, HSPB2, HSPD1, HSPE1, HSPH1, HUWE1, HYCC1, ICAM1, ID2, ID3, ID4, IDH3G, IDI1, IER2, IER3, IER5, IER5L, IFI16, IFI27L2, IFI6, IFITM1, IFITM2, IFITM3, IFRD1, IGBP1, IGF1R, IGF2BP2, IGFBP7, IGSF8, IK, IL11RA, IL1R1, IL6ST, ILF3, INSR, INTS6, IQCK, IQGAP1, IRF1, IRF2BP2, IRF4, IRS2, ISCU, ITGB1, ITGB1BP1, ITM2A, ITM2B, ITM2C, ITPKB, ITPRID2, JAK1, JMJD1C, JPT1, JTB, JUN, JUNB, JUND, KANK2, KCNAB2, KCNJ13, KDM6B, KDSR, KHDRBS1, KIDINS220, KIF5B, KIFAP3, KIT, KLF10, KLF2, KLF4, KLF6, KLF9, KLHL21, KMT2A, KMT2C, KMT2E, KPNA4, KPNB1, KRT10, KRTCAP2, KTN1, LAGE3, LAMP2, LAMTOR1, LAMTOR4, LAMTOR5, LAPTM4A, LAPTM4B, LARP1, LARP7, LDHA, LDHB, LDLR, LEPROT, LETMD1, LGALS1, LGALS3, LGALS3BP, LGI3, LITAF, LMAN1, LMNA, LMO4, LONP2, LONRF1, LPAR6, LPGAT1, LPP, LRPAP1, LRRFIP1, LRRFIP2, LSM3, LSM7, LTAP1, LUC7L3, LYRM2, LYST, LZTS1, M6PR, MAF1, MAFB, MAFF, MAFG, MAGED2, MAL, MALSU1, MANF, MAP1LC3A, MAP1LC3B, MAP2K2, MAP3K13, MAP4, MAPKAP1, MARCHF6, MARCKS, MARCKSL1, MAT2A, MBD2, MBNL1, MBP, MCC, MCL1, MDH1, MDH2, MDM4, MECP2, MED13L, MESD, MET, METAP2, METRNL, METTL9, MFGE8, MFSD12, MGP, MGST3, MICOS10, MIDN, MIER1, MIF, MIMS2, MINDY2, MITF, MKNK2, MKRN1, MLANA, MLEC, MLPH, MMP14, MORF4L1, MORF4L2, MPC1, MPC2, MPDZ, MPHOSPH8, MPV17, MRFAP1, MRPL20, MRPL33, MRPL41, MRPL51, MRPL52, MRPL57, MRPS18C, MRPS21, MRPS25, MRPS6, MRPS7, MSRB2, MT-ATP6, MT-ATP8, MT-CO1, MT-CO2, MT-CO3, MT-CYB, MT-ND1, MT-ND2, MT-ND3, MT-ND4, MT-ND4L, MT-ND5, MT-ND6, MT2A, MTCH1, MTDH, MTPN, MTURN, MXI1, MXRA7, MYADM, MYC, MYCBP2, MYDGF, MYH9, MYL12A, MYL12B, MYL6, MYL9, MYLIP, MYLK, MYO10, MYO1D, MYO5A, MZT2B, N4BP2L2, NABP1, NACA, NAMPT, NANS, NAP1L1, NARF, NASP, NAV2, NBEAL1, NBL1, NCKAP1, NCOA7, NCOR1, NDFIP1, NDRG1, NDRG2, NDUFA1, NDUFA11, NDUFA12, NDUFA13, NDUFA2, NDUFA3, NDUFA5, NDUFA6, NDUFAB1, NDUFAF2, NDUFAF3, NDUFAF8, NDUFB1, NDUFB10, NDUFB11, NDUFB2, NDUFB4, NDUFB7, NDUFB8, NDUFB9, NDUFC1, NDUFC2, NDUFS1, NDUFS5, NDUFS6, NDUFS7, NEDD4L, NEDD8, NEMF, NENF, NEU1, NFAT5, NFE2L1, NFE2L2, NFIA, NFIC, NFIL3, NFIX, NFKBIA, NFKBIZ, NGDN, NIBAN1, NICOL1, NIN, NINJ1, NIPBL, NME4, NOAZFP, NOL7, NONO, NOP53, NOP56, NPC2, NPM1, NR3C1, NR4A1, NR4A2, NR4A3, NRBF2, NRIP1, NRP2, NSA2, NSD3, NSG1, NSRP1, NTRK2, NUCB1, NUCKS1, NUCLEOLIN, NUDC, NUDT3, NUDT4, NUFIP2, NUPR1, OAT, OAZ1, OCIAD1, ODF2L, OGA, OPTN, ORMDL1, OSBPL8, OSBPL9, OSER1, OST4, OSTM1, P4HB, PA2G4, PABPC1, PABPC4, PAFAH1B1, PAG1, PAIP2, PAK2, PAPOLA, PARK7, PAX3, PBRM1, PCBP1, PCBP2, PCDH7, PCF11, PCM1, PCNP, PCYOX1, PDAP1, PDCD4, PDCD6, PDCD7, PDE4DIP, PDIA3, PDIA6, PDK4, PDLIM3, PEBP1, PEG10, PEPD, PET100, PFDN1, PFDN2, PFDN5, PFKFB2, PFKL, PFN1, PGRMC1, PGRMC2, PHACTR1, PHB1, PHB2, PHF20, PHF3, PHIP, PHLDA1, PHPT1, PIK3R1, PIM3, PIN4, PIP4K2A, PIP4P2, PIR, PITHD1, PJA2, PKN2, PLAAT3, PLAT, PLCG2, PLD3, PLEKHA5, PLEKHO2, PLIN2, PLK2, PLS3, PLSCR1, PLXNC1, PMEL, PMP22, PNISR, PNKD, PNN, PNPLA8, PNRC1, PNRC2, POLR1D, POLR2A, POLR2F, POLR2L, POMP, PPA1, PPDPF, PPIA, PPIB, PPIG, PPIL4, PPP1CB, PPP1R10, PPP1R12A, PPP1R12C, PPP1R15A, PPP1R15B, PPP1R2, PPP4R2, PRDX1, PRDX2, PRDX5, PRDX6, PRELID1, PRELP, PRKAR1A, PRKCSH, PRKD3, PRKDC, PRMT1, PRMT2, PRNP, PRP4K, PRPF38B, PRPF40A, PRPF8, PRRC2B, PRRC2C, PRUNE2, PRXL2A, PSAP, PSMA1, PSMA7, PSMB1, PSMB3, PSMB4, PSMB5, PSMB6, PSMB7, PSMB8, PSMC5, PSMC6, PSMD12, PSMD8, PSME1, PTBP1, PTEN, PTGES3, PTMA, PTP4A2, PTPN1, PTPN11, PTPRJ, PTPRM, PTTG1IP, PUF60, PUM1, PUM3, PURA, PXDC1, PYGL, PYURF, QKI, QPCT, R3HCC1L, RAB11FIP1, RAB13, RAB1A, RAB21, RAB22A, RAB27A, RAB2A, RAB32, RAB38, RAB5A, RAB5B, RAB5C, RAB7A, RABAC1, RAC1, RACK1, RAD21, RAD23A, RALY, RAMP1, RAN, RAP1B, RAP2B, RAPGEF1, RASSF8, RB1CC1, RBBP4, RBBP6, RBIS, RBM25, RBM3, RBM39, RBM5, RBM8A, RBMX, RBPJ, RBX1, RDX, REEP5, REL, REV3L, REXO2, RFC1, RFLNB, RGMB, RHEB, RHOA, RHOB, RHOBTB3, RHOQ, RIF1, RLF, RMND5A, RNF103, RNF114, RNF145, RNF213, RNH1, RNPS1, RO60, ROCK1, ROCK2, ROMO1, ROPN1B, RP9, RPA2, RPL10, RPL10A, RPL11, RPL12, RPL13, RPL13A, RPL14, RPL15, RPL17, RPL18, RPL18A, RPL19, RPL21, RPL22, RPL22L1, RPL23, RPL23A, RPL24, RPL26, RPL27, RPL27A, RPL28, RPL29, RPL3, RPL30, RPL31, RPL32, RPL34, RPL35, RPL35A, RPL36, RPL36A, RPL36AL, RPL37, RPL37A, RPL38, RPL39, RPL4, RPL41, RPL5, RPL6, RPL7, RPL7A, RPL8, RPL9, RPLP0, RPLP1, RPLP2, RPN2, RPS10, RPS11, RPS12, RPS13, RPS14, RPS15, RPS15A, RPS16, RPS17, RPS18, RPS19, RPS2, RPS20, RPS21, RPS23, RPS24, RPS25, RPS26, RPS27, RPS27A, RPS27L, RPS28, RPS29, RPS3, RPS3A, RPS4X, RPS4Y1, RPS5, RPS6, RPS7, RPS8, RPS9, RPSA, RRAGD, RRBP1, RRP15, RSBN1L, RSF1, RSL1D1, RSL24D1, RSRC2, RSRP1, RTF1, RTF2, RTN3, RTN4, RTRAF, RWDD1, RYBP, S100A10, S100A11, S100A13, S100A6, S100B, SAMD4B, SAMHD1, SAP18, SAR1A, SARAF, SAT1, SAT2, SATB1, SAV1, SBDS, SCAF11, SCD, SCPEP1, SDCBP, SEC11A, SEC11C, SEC22B, SEC31A, SEC61B, SEC61G, SEC62, SEC63, SECISBP2L, SEL1L, SELENOF, SELENOH, SELENOK, SELENOM, SELENOP, SELENOS, SELENOT, SELENOW, SEM1, SEMA3C, SENP6, SEPTIN7, SEPTIN8, SEPTIN9, SERBP1, SERF2, SERINC1, SERINC3, SERP1, SERPINB1, SERPINB6, SERPINE2, SERPINF1, SERPING1, SERPINH1, SERPINI1, SERTAD1, SESN3, SET, SETX, SF1, SF3B1, SF3B2, SF3B5, SF3B6, SFPQ, SGCD, SGK3, SH3BGRL, SH3BGRL3, SIAH1, SIGIRR, SIK2, SIRPA, SIVA1, SKIL, SKP1, SLBP, SLC25A3, SLC25A33, SLC25A36, SLC25A4, SLC25A5, SLC25A6, SLC38A2, SLC39A6, SLC3A2, SLC5A3, SLC66A2, SLC6A15, SLC6A8, SLC7A5, SLC7A8, SLIRP, SLK, SLTM, SMARCA5, SMARCC1, SMC3, SMG1, SMIM26, SNAI2, SNCA, SNRNP70, SNRPB, SNRPB2, SNRPD2, SNRPD3, SNRPE, SNRPF, SNRPG, SNU13, SNW1, SNX3, SNX5, SOCS3, SOCS6, SOD1, SOD2, SON, SORT1, SOX10, SOX4, SOX6, SP100, SPAG9, SPARC, SPART, SPCS1, SPCS2, SPOP, SPP1, SPTAN1, SPTBN1, SPTSSA, SQSTM1, SREK1, SRI, SRP14, SRP72, SRPK2, SRPRA, SRRM1, SRRM2, SRSF10, SRSF11, SRSF2, SRSF3, SRSF4, SRSF5, SRSF6, SRSF7, SRSF9, SSB, SSBP1, SSPN, SSR2, SSR4, SSU72, ST13, ST3GAL4, STAM, STAT3, STAU1, STIP1, STK24, STK32A, STMN1, STOM, STUB1, STX7, STXBP1, SUB1, SUCLG1, SUGT1, SULT1C2, SUMO2, SUMO3, SUN1, SUPT5H, SVIP, SWAP70, SYAP1, SYF2, SYNCRIP, SYNE2, SYNGR1, SYNPR, SYPL1, SYS1, SZRD1, TACC1, TAF1D, TAF7, TAGLN2, TALDO1, TAX1BP1, TBC1D15, TBC1D7, TBCA, TCEA1, TCEAL4, TCEAL9, TCF25, TCP1, TERF2IP, TFAP2A, TGFBR2, TGIF1, TGOLN2, THAP5, THOC7, THRAP3, TIFA, TIMM8B, TIMP1, TIMP2, TIMP3, TIPARP, TJP1, TKT, TLE1, TLE4, TLE5, TLN1, TM9SF2, TM9SF3, TMA7, TMBIM1, TMBIM4, TMBIM6, TMED10, TMEM147, TMEM14B, TMEM14C, TMEM165, TMEM208, TMEM219, TMEM230, TMEM245, TMEM258, TMEM50A, TMEM59, TMEM87A, TMEM98, TMF1, TMSB10, TMSB4X, TMTC1, TNFRSF14, TNFSF9, TNRC6B, TNS1, TOB1, TOB2, TOMM20, TOMM7, TOP1, TPI1, TPM3, TPP1, TPR, TPT1, TRA2A, TRA2B, TRAK2, TRIB2, TRIM28, TRIM63, TRIP11, TRIP6, TRIR, TRMT112, TRPM1, TSC22D1, TSPAN10, TSPAN4, TSPO, TSPYL1, TSPYL2, TTC3, TTR, TUBA1A, TUBA1B, TUBB, TUBB2A, TUBB4B, TUBGCP2, TUFM, TUT4, TXN, TXNIP, TXNL1, TYR, TYRP1, U2SURP, UACA, UBA52, UBALD2, UBB, UBC, UBE2A, UBE2B, UBE2D2, UBE2D3, UBE2I, UBE2L3, UBE2M, UBE2R2, UBE2S, UBE3A, UBL3, UBL5, UBXN1, UBXN4, UFC1, UGCG, UGDH, UGP2, UPF2, UQCR10, UQCR11, UQCRB, UQCRC1, UQCRFS1, UQCRH, UQCRQ, USF2, USP16, USP22, USP34, UTRN, VAMP2, VAPA, VASN, VAT1, VCP, VDAC1, VDAC2, VEGFB, VIM, VMP1, VPS13C, VPS26A, VPS28, VPS29, WAC, WARS1, WASF2, WASL, WBP11, WBP2, WDFY1, WDR26, WDR83OS, WIPI1, WNK1, WSB1, WTAP, XBP1, XRCC5, XRCC6, YBX1, YBX3, YME1L1, YOD1, YTHDC1, YWHAB, YWHAE, YWHAG, YWHAH, YWHAQ, YWHAZ, YY1, ZBTB10, ZBTB20, ZBTB38, ZBTB7A, ZC3H13, ZC3H15, ZEB2, ZFAND5, ZFHX3, ZFP36, ZFP36L1, ZFP36L2, ZFYVE16, ZNF106, ZNF207, ZNF24, ZNF32, ZNF331, ZNF644, ZNF704, ZNF706, ZNHIT1, ZRANB2
